Paper: PMC5817863
Source: Rummagene, which extracts columns of genes from supplementary tables. Genes are given as human symbols even where the study used another organism, and not in the table's order.

Column: 12916_2018_1010_MOESM2_ESM.docx-0-Gene; 12916_2018_1010_MOESM1_ESM.docx-0-GENE
Caption: The details of ARTP-based gene analysis are reported in Additional file **2**  Adaptive rank truncated product (ARTP)-based analysis of single circadian genes: primary analysis (all cases included) by tumour type. (DOCX 15 kb)
Genes (15): CLOCK, PER2, NPAS2, BMAL2, BMAL1, RORA, CSNK1E, NR1D1, PER1, NR1D2, PER3, CRY1, RORB, RORC, CRY2

Column: 12916_2018_1010_MOESM3_ESM.docx-0-Gene
Caption: in Additional file 2: Table S2 (primary analysis, all cases included) and Additional file **3**  Adaptive rank truncated product (ARTP)-based analysis of single circadian genes: subgroup analysis (by histological subtype) by tumour type. (DOCX 15 kb)
Genes (15): CLOCK, NPAS2, NR1D1, NR1D2, CSNK1E, PER3, TIMELESS, CRY1, RORA, BMAL2, PER2, BMAL1, RORB, RORC, PER1
